Paper: PMC8957829 (part 2 of 2)
Gene lists read by software from the paper's tables and supplementary files (Rummagene). Names were converted to human gene symbols, whatever the organism studied; row order is not kept.

Column: Table_1.xlsx-Sheet1-Unnamed_68
Caption: Click here for additional data file
Genes (151): VDR, IDI2, SRD5A1, SEC24A, OSBPL3, HSD17B4, FASN, SQLE, HSD3B2, ARV1, FDPS, ACOX2, TBL1XR1, AMACR, TSPOAP1, PIAS4, AKR1B15, SLC27A2, PMVK, SMARCD3, FDX1, OSBP, CYP17A1, BAAT, ABCC3, HSD11B2, SLC10A1, SLC27A5, MTF1, HMGCS1, CYP21A2, MVK, CYP39A1, OSBPL7, SCP2, MBTPS2, RXRA, LBR, STAR, NFYA, NCOA1, GGPS1, DHCR7, KPNB1, AKR1C3, CREBBP, HSD3B7, LSS, INSIG2, STARD3, CYP46A1, NFYC, HSD17B7, SUMO2, NSDHL, SLC10A2, ACACB, SCD, HSD17B2, CYP27B1, NCOA6, CHD9, OSBPL1A, DHCR24, GC, SC5D, PLPP6, MSMO1, MVD, CYP11A1, CYP11B1, SCAP, SERPINA6, SEC23A, PPARA, STARD5, OSBPL9, ALB, CYP7A1, RAN, ACOT8, HMGCR, NCOA2, LGMN, ABCB11, OSBPL2, MBTPS1, SAR1B, STARD6, STARD3NL, TSPO, CYP2R1, HELZ2, CYP8B1, TBL1X, MED1, HSD3B1, ACACA, CYP27A1, EBP, FDFT1, AKR1D1, IDI1, AKR1C1, OSBPL6, CYP7B1, SLCO1B1, GPAM, CUBN, SEC24D, CYP24A1, SP1, SRD5A3, SEC24B, CARM1, TM7SF2, SREBF2, LRP2, STARD4, POMC, CH25H, SRD5A2, NFYB, INSIG1, FDXR, HSD17B14, HSD11B1, AKR1C4, TGS1, CYP11B2, SLCO1A2, AKR1C2, SREBF1, FDX2, HSD17B11, ELOVL6, HSD17B3, HSD17B12, ACAT2, CYP51A1, HSD17B1, CGA, NR1H4, FABP6, SLCO1B3, LHB, CYP19A1, AKR1B1, PTGIS, UBE2I, SEC24C

Column: Table_1.xlsx-Sheet1-Unnamed_70
Caption: Click here for additional data file
Genes (82): PLD3, ETNK1, CHPT1, PITPNM2, PGS1, PEMT, DDHD2, SLC44A2, PLD4, PLA2G2A, CHKA, LCLAT1, MIGA2, PLA2G4B, PHOSPHO1, PLA2R1, PLA2G5, AGPAT3, STARD7, CHAT, PLD2, SLC44A4, PLA2G1B, CDS2, SLC44A1, PLA2G2F, GPAT4, STARD10, PTPMT1, SLC44A3, PLA2G4A, PLA2G10, SELENOI, ACHE, ETNK2, PCYT2, GPAT3, GPAM, AGPAT4, CDS1, CEPT1, ALPI, LIPI, PLA2G2E, GPD2, ETNPPL, GNPAT, PLA2G2D, AGPAT1, CSNK2B, PLA2G12A, PISD, PLA2G4D, PLD1, PCTP, SLC44A5, ABHD3, LPCAT1, MIGA1, PLD6, PITPNM1, AGPAT5, MFSD2A, GPAT2, BCHE, LIPH, AGPAT2, LPIN1, LPCAT4, GPD1, ACP6, PCYT1A, CSNK2A2, PCYT1B, LPIN3, GPD1L, CHKB, CDIPT, LPIN2, PITPNM3, DDHD1, CSNK2A1

Column: Table_1.xlsx-Sheet1-Unnamed_72
Caption: Click here for additional data file
Genes (210): LPIN3, CEPT1, MTMR6, SELENOI, LCLAT1, AGPAT4, LIPI, PIK3C2B, PIK3CA, PIK3R2, GDE1, PLBD1, AWAT2, PIP5K1C, DDHD2, INPP4B, PIK3R6, MBOAT7, INPP4A, GPCPD1, PEMT, PHOSPHO1, PIP4K2C, PNPLA7, MTMR8, PLEKHA1, CSNK2A2, CPNE6, RAB5A, LPIN1, PLA2G2A, LPCAT4, PITPNB, SLC44A5, CPNE3, PIP5K1B, STARD10, PIP4P1, FIG4, PLD6, PGS1, MIGA1, PTEN, CDIPT, AGPAT3, MFSD2A, TIPE1, ABHD4, PLA2G4A, PNPLA8, PTDSS2, INPPL1, PIK3CG, SBF1, PITPNM2, PIK3R4, TIPE3, OSBPL10, HADHB, AGPAT2, ARF1, INPP5E, SYNJ2, INPP5J, CHAT, PISD, PLA2R1, PIK3R5, PLD1, GPAT2, PLA2G4F, SACM1L, PLD4, MBOAT2, PIK3C3, LPCAT2, PITPNM1, GDPD5, RAB14, SBF2, PNPLA3, CHPT1, MTMR2, TPTE, ARF3, DDHD1, TNFAIP8, PIP4K2B, TMEM86B, CPNE1, PIK3R1, PLAAT2, PI4K2B, PLA2G6, SLC44A2, LPIN2, ABHD3, PTDSS1, PLA2G2D, PIK3C2A, OSBPL8, PLA2G12A, CDS2, AGK, PI4KA, GPAT4, PIK3R3, PLB1, PLAAT1, PLA1A, CRLS1, CSNK2B, GPD1L, PCYT1A, PLEKHA2, LPGAT1, BCHE, GPAT3, PTPMT1, PCYT2, PLAAT5, SYNJ1, MGLL, MTMR12, AGPAT1, HADHA, PLEKHA4, RUFY1, MTMR9, PIK3CB, MIGA2, PCTP, GPAM, SLC44A4, PLD3, INPP5D, PLA2G5, TPTE2, PLA2G15, INPP5K, DGAT1, PIP4K2A, STARD7, ACHE, LPCAT3, BMX, PLA2G1B, DGAT2L6, CDS1, MTMR14, MTMR7, PLEKHA5, LIPH, PLAAT4, RAB4A, CPNE7, VAC14, DGAT2, PITPNM3, MTMR4, GPD2, GPD1, ETNPPL, OSBPL5, ACP6, INPP5F, PI4K2A, AGPAT5, OCRL, PLD2, ETNK2, MTMR1, CSNK2A1, PLA2G2F, GDPD1, CHKA, ETNK1, ENPP6, SLC44A1, PIK3CD, PLEKHA8, PLA2G10, LPCAT1, PNPLA6, PIK3C2G, MTM1, PCYT1B, PNPLA2, GNPAT, ALPI, PIP5K1A, PLA2G3, PLA2G4E, GDPD3, PLA2G4B, PLAAT3, MTMR10, SLC44A3, MBOAT1, MTMR3, PLA2G4D, PI4KB, PLEKHA3, PLA2G4C, PLA2G2E, CHKB, PIKFYVE, PLEKHA6, TIPE2, PTPN13

Column: Table_1.xlsx-Sheet1-Unnamed_74
Caption: Click here for additional data file
Genes (103): UQCR10, COX5B, COX17, UCP3, SURF1, ATP5MC2, NDUFS6, ATP5IF1, NDUFC1, COX7A2L, SLC25A14, NDUFB7, NDUFV2, COX7A1, UCP2, COX8A, COXFA4, ATP5ME, COX6A2, UQCRC2, NDUFA10, MT-ATP6, SLC25A5, SLC25A27, COX7A2, ATP5F1D, ATP5MF, NDUFS4, NDUFV1, NDUFB2, NDUFS8, COX4I1, SDHA, UCP1, NDUFB4, SCO1, NDUFA5, UQCR11, NDUFA12, COX6B1, ATP5F1C, NDUFV3, ATP5PF, UQCRH, SLC25A4, COX6A1, MT-CO1, MT-ND2, SLC25A6, MT-CO3, NDUFB1, SDHD, NDUFB5, COX15, UQCRB, ATP5PB, UQCRFS1, NDUFB8, ATP5F1B, COX6C, MT-CO2, ATP5MC1, SDHC, NDUFS7, NDUFA8, NDUFAB1, NDUFS3, NDUFB3, UQCRC1, MT-ND6, NDUFC2, ATP5PD, MT-ND3, ATP5MC3, NDUFA9, ATP5PO, NDUFS2, NDUFA6, NDUFS1, MT-ND4, NDUFA2, MT-ND5, NDUFA1, ATP5F1A, UQCRQ, NDUFB9, COX11, NDUFA3, SDHB, ATP5F1E, MT-ND1, ATP5MG, DMAC2L, NDUFB6, MT-CYB, COX7C, NDUFB10, NDUFA7, NDUFS5, COX7B, COX5A, MT-ATP8, MT-ND4L

Column: Table_1.xlsx-Sheet1-Unnamed_76
Caption: Click here for additional data file
Genes (249): HCCS, MRPL11, CYB5A, BAX, SUCLG1, ATP6V1G3, COX7A2L, PRDX3, ATP6V1G1, NDUFA5, FDX1, UQCRC2, COX6C, MDH1, RETSAT, NDUFB10, NDUFB9, MRPS22, SLC25A4, SLC25A11, ATP6V0E1, CASP7, TIMM10, ISCA1, CYC1, MT-CO1, GOT2, ECH1, COX7A2, NDUFS2, ATP6V0A4, MPC1, COXFA4L2, ALAS1, ATP5F1E, MRPS12, COX7B2, LDHA, PDP1, NDUFAB1, COX15, TIMM9, SLC25A6, NDUFA8, IDH3B, ATP6V1A, NDUFS1, MDH2, GLUD1, ATP5MF, ACADSB, SUPV3L1, ATP5MC1, AFG3L2, MT-CYB, ATP5F1D, MT-ND2, NDUFB4, SLC25A12, UQCRH, NDUFA3, TIMM50, MRPL15, UQCRHL, NDUFA11, NNT, MTRF1, ATP5ME, NDUFV1, TIMM13, CYB5R3, ATP6V0C, ATP12A, PDHX, UQCR10, POR, DLD, ATP6V1G2, ATP5F1B, COX7A1, NDUFS6, MT-ND3, HSD17B10, SDHA, ACADVL, NDUFB3, MGST3, GRPEL1, HADHB, COX8A, ATP5F1C, ATP6V1C2, MFN2, NDUFS8, COX4I1, ATP6V0A2, NDUFS4, IDH3A, ATP5PF, ATP5F1A, CYCS, PPA1, NDUFB2, COX8C, ATP6V0D2, ACO2, MRPS15, CS, NDUFB1, UQCR11, VDAC1, HADHA, MT-CO2, TIMM8B, ATP6V0A1, ATP5MG, ATP6V1C1, NDUFS7, LRPPRC, NDUFV3, COX7C, FXN, MRPS11, MRPL34, ATP6V1F, ETFDH, IDH3G, HSPA9, ATP6V1B1, COX6B1, ALDH6A1, HTRA2, UQCRQ, ATP6V1B2, COX17, MAOB, MT-ND4, ATP4B, NDUFA6, ATP6V1E2, ETFA, COX5A, MRPS30, RHOT2, SLC25A3, MT-ND1, MT-ND5, OAT, VDAC2, COX10, BCKDHA, COX5B, NDUFA9, PHYH, NDUFB5, VDAC3, IDH2, UQCRB, NDUFC2, ISCU, SLC25A5, GZMB, SUCLA2, COX6A2, NDUFS5, ATP5PD, SDHD, ECI1, COX7B, DMAC2L, RHOT1, ATP6V0D1, OXA1L, AIFM1, ATP6AP1, ABCB7, ACAT1, OGDH, TIMM17A, NQO2, COX6A1, SLC25A20, ACADM, NDUFB8, POLR2F, NDUFA2, TOMM22, ATP6V1D, MT-ATP6, LHPP, COX11, MT-ATP8, SDHB, MTX2, UQCRC1, UQCRFS1, ECHS1, COXFA4, LDHB, NDUFV2, ATP5MC2, ATP6V0E2, COX6B2, MTRR, PHB2, MRPL35, IDH1, MT-ND6, NDUFS3, ATP6AP2, BDH2, DECR1, ETFB, ATP4A, TOMM70, SURF1, NDUFA10, TCIRG1, NDUFA7, ATP1B1, ATP6V1E1, PPA2, NDUFB7, MT-ND4L, ATP6V1H, MT-CO3, ACAA1, COX4I2, ATP5PO, PDHB, GPI, OPA1, ATP5MC3, NDUFC1, ACAA2, IMMT, DLAT, PDHA1, GPX4, SDHC, CPT1A, ATP5PB, ATP6V0B, NDUFA1, DLST, PDK4, NDUFB6, FH, PMPCA

Column: Table_1.xlsx-Sheet1-Unnamed_78
Caption: Click here for additional data file
Genes (23): GLUD2, GLUD1, CA2, CA13, ASNS, CA3, CA7, GLUL, CA5B, CA9, CTH, HAL, CA6, AMT, GLS2, CPS1, CA4, CA12, CA5A, CA8, GLS, CA1, CA14

Column: Table_1.xlsx-Sheet1-Unnamed_80
Caption: Click here for additional data file
Genes (13): CHST13, SUOX, SULT1E1, PAPSS1, CHST12, SULT2B1, SULT1A1, BPNT1, SULT1A2, CHST11, PAPSS2, SULT1A3, SULT1A4

Column: Table_1.xlsx-Sheet1-Unnamed_82
Caption: Click here for additional data file
Genes (16): MTMR6, FLAD1, MTMR1, ACP4, ACP2, MTMR2, ACP6, ACP1, PHPT1, ENPP1, ACP5, TYR, RFK, ACP3, MTMR7, ENPP3

Column: Table_1.xlsx-Sheet1-Unnamed_84
Caption: Click here for additional data file
Genes (64): UGT1A5, RDH5, DGAT2, UGT1A9, CYP3A4, LRAT, ADH1A, UGT1A1, ADH1B, UGT1A10, CYP4A11, CYP2A7, RDH16, ALDH1A2, ALDH1A1, DHRS4, ADH1C, CYP1A2, DHRS3, UGT2A3, CYP2A13, CYP26A1, UGT2B15, AWAT2, CYP2C9, CYP2C19, CYP2C18, RDH12, CYP3A43, ADH5, CYP1A1, RDH8, CYP2A6, PNPLA4, ADH7, CYP4A22, DGAT1, UGT1A4, CYP2B6, UGT2B10, RDH11, RETSAT, UGT1A3, DHRS9, UGT1A6, ADH4, CYP2C8, CYP3A7, UGT2B17, RDH10, ADH6, RPE65, UGT2B28, DHRS4L2, CYP26C1, UGT2B7, UGT2B4, UGT1A7, UGT1A8, BCO1, UGT2B11, CYP26B1, CYP3A5, UGT2A1

Column: Table_1.xlsx-Sheet1-Unnamed_86
Caption: Click here for additional data file
Genes (50): CUBN, LRP2, TCN1, SCARB1, NFKB1, PLG, MPO, LDLR, NFKB2, CRP, CCL2, PLAT, SOD2, MTRR, MTHFR, SERPINE1, APOB, SAA2, HBA1, MTR, IL1B, SOD3, APOA1, MMUT, SERPINA3, APOE, CBS, SOD1, CBLIF, ABCA1, RELA, TNF, MAT1A, ICAM1, SAA4, MCEE, CCL5, HBB, IL6, IFNG, INSR, ALB, F2, INS, F7, MMAB, SAA1, SHMT2, TCN2, CTH

Column: Table_1.xlsx-Sheet1-Unnamed_88
Caption: Click here for additional data file
Genes (24): NT5C1A, NMNAT2, NT5C, CD38, NADK, NNT, NADSYN1, NUDT12, NAMPT, PNP, NT5M, NMNAT1, AOX1, NT5C1B, NT5C2, NT5E, BST1, NMRK1, NMNAT3, NT5C3A, QPRT, ENPP3, ENPP1, NNMT

Column: Table_1.xlsx-Sheet1-Unnamed_90
Caption: Click here for additional data file
Genes (41): UGT1A4, BLVRA, PPOX, COX15, CP, BLVRB, UGT2B10, EPRS1, FTH1, UGT2B4, UGT1A10, HCCS, MMAB, UGT2A1, UGT1A5, UROD, UROS, ALAS1, ALAS2, FECH, UGT1A1, HMOX2, GUSB, CPOX, UGT2B15, HMBS, UGT1A9, FTMT, UGT2B28, UGT1A3, EARS2, UGT2B17, ALAD, COX10, UGT2B7, UGT2A3, UGT1A6, UGT1A7, HMOX1, UGT2B11, UGT1A8

Column: Table_1.xlsx-Sheet1-Unnamed_92
Caption: Click here for additional data file
Genes (11): ALPP, ALPL, GCH1, GGH, DHFR, ALPG, PTS, QDPR, ALPI, SPR, FPGS

Column: Table_1.xlsx-Sheet1-Unnamed_94
Caption: Click here for additional data file
Genes (17): AMT, SHMT2, FTCD, MTHFD2L, TYMS, MTHFD1, MTHFS, ALDH1L1, MTR, ATIC, DHFR, SHMT1, GART, MTHFR, MTHFD1L, MTFMT, MTHFD2

Column: Table_1.xlsx-Sheet1-Unnamed_96
Caption: Click here for additional data file
Genes (295): ADORA2B, NUP160, STMN1, ACSS2, CHST6, P4HA2, HK1, ADH5, SAP30, PGAM4, ALDH3B1, GYS1, ALG1, CAPN5, SEC13, NUP58, NANP, ANGPTL4, B3GAT3, GAL3ST1, GOT1, B3GNT3, GCK, LCT, NUP155, ADH1A, PGM2, G6PC1, GAPDHS, CXCR4, MERTK, HAX1, SLC2A5, TPBG, NUP35, GFPT1, ALDH3A2, PFKFB2, HDLBP, QSOX1, NUP85, ALDOB, PFKP, ARPP19, AK4, SDC3, LDHB, SLC16A3, ADH6, LDHAL6A, LDHC, KIF2A, RAE1, PRKACA, B3GALT6, PMM2, ALDOA, NUP205, ALDH3A1, PFKFB3, ALDH1B1, EGLN3, CACNA1H, ARTN, CHPF2, NUP50, SLC2A2, PYGB, TPI1, MED24, CHST1, BPNT1, NASP, GLCE, DDIT4, AGRN, ME2, PPP2CA, G6PD, GAPDH, NUP153, ECD, NUP107, PRKACG, ELF3, XYLT2, CITED2, SRD5A3, B4GALT4, HK3, RBCK1, ENO3, PPFIA4, EFNA3, IDUA, B4GALT1, GALM, NDC1, SLC35A3, IGFBP3, IDH1, PDHB, MIOX, GNE, IL13RA1, PDK3, PGP, SLC2A3, NUP43, PPP2R1B, MPI, EXT2, LDHAL6B, PGK2, CHST12, LHPP, CENPA, PPP2CB, TGFA, COPB2, ADPGK, CDK1, CHPF, EXT1, ALDH9A1, TPR, NSDHL, DCN, GUSB, KIF20A, PGAM1, IRS2, PLOD1, CLN6, SDC1, NUP133, GYS2, NUP42, NOL3, ALDOC, SDC2, MPC2, NUP210, ANKZF1, STC2, GMPPB, NUP37, AGL, PLOD2, FBP1, HS2ST1, PAM, ALDH1A3, NUP88, ZNF292, SLC25A13, G6PC2, MPC1, ERO1A, ADH4, DLAT, TALDO1, ALDH7A1, PFKL, ALDH2, GNPDA2, CLDN9, AAAS, PKLR, PGM1, KDELR3, ENO1, PDHA2, CHST2, ALDH3B2, PCK1, PKM, DLD, VCAN, POM121, B3GAT1, B4GALT7, GALE, RARS1, STC1, EGFR, GCKR, LDHA, UGP2, PKP2, RRAGD, BIK, PSMC4, TKTL1, VEGFA, PGAM2, GPC3, SOD1, NUP98, ANG, CD44, NUP214, SPAG4, SLC2A4, SEH1L, CASP6, RPE, MDH1, NUP93, COG2, BPGM, SLC25A10, B4GALT2, CHST4, PRKACB, DPYSL4, HOMER1, FUT8, GCLC, PPP2R1A, GNPDA1, PYGL, GLRX, GOT2, AURKA, GPC1, NDUFV3, HK2, PPIA, ADH1C, SLC37A4, POLR3K, MIF, ADH1B, RANBP2, COL5A1, GMPPA, ADH7, CTH, AKR1A1, P4HA1, HS6ST2, PC, CLDN3, ABCB6, PPP2R5D, PGM2L1, MDH2, TFF3, PFKFB4, CYB5A, ME1, SDHC, TGFBI, PHKA2, TXN, ISG20, DEPDC1, PGK1, IER3, GFUS, NT5E, GPC4, FAM162A, MXI1, TPST1, ENO2, DSC2, FBP2, HSPA5, HMMR, GPR87, PFKFB1, PAXIP1, PDHA1, ACSS1, PGLS, AK3, FKBP4, LHX9, NUP62, GALK2, MET, GALK1, NDST3, VLDLR, SLC2A1, PRPS1, SOX9, GPI, POM121C, NUP188, PFKM, NUP54, PCK2

Column: Table_1.xlsx-Sheet1-Unnamed_98
Caption: Click here for additional data file
Genes (183): IDH2, NDUFB7, OGDH, NDUFB6, MT-ND5, ATP5MC2, NDUFS2, CYC1, PDHA2, LRPPRC, UQCRH, ME3, SLC16A3, ATP5PO, NDUFAF1, ETFDH, TACO1, COX20, SUCLG2, NDUFA3, NDUFB3, MT-ATP8, UCP3, DLD, NDUFAF3, PDK2, NDUFC1, ATP5MC1, COX11, SDHB, SLC25A27, ATP5F1A, L2HGDH, NDUFA5, DLAT, MDH2, DMAC2L, SCO1, LDHA, SCO2, NDUFA8, IDH3B, SURF1, OGDHL, LDHAL6A, ATP5PB, NDUFB5, PDK3, SDHC, NDUFC2, LDHAL6B, NDUFB9, MPC2, DLST, NDUFB10, NDUFA7, NDUFAF4, PPARD, TMEM126B, COQ10A, UQCRQ, NDUFS8, NUBPL, ATP5F1E, UQCR10, MT-ND4, MT-ATP6, COX14, SUCLA2, COX5A, NDUFA13, MT-ND1, COX16, PDHX, PDP2, ATP5PD, FAHD1, NDUFS7, SUCLG1, PDK1, NDUFS6, BSG, PCK1, RXRA, ACAD9, ADHFE1, NDUFA11, D2HGDH, COX4I1, LDHC, NDUFA1, COX7B, NDUFA12, MT-ND2, ATP5MF, UQCRB, SLC25A14, PDHB, UCP2, MT-CO3, IDH3G, NDUFAB1, ATP5MG, SLC16A1, VDAC1, ETFB, COX6B1, ATP5PF, SDHA, NDUFV2, MT-ND3, COX6C, NDUFA9, NDUFS5, ACO1, COX7C, PDK4, COX6A1, COQ10B, NDUFS4, NDUFB1, TIMMDC1, MT-CO1, UQCRC1, ATP5F1B, NDUFB2, NDUFAF5, ATP5F1D, ETFA, NDUFV3, SLC16A8, NDUFAF7, COXFA4, PDHA1, PCK2, NDUFA10, MT-ND6, PDPR, UQCR11, IDH3A, NDUFAF6, LDHB, GLO1, PM20D1, NNT, ME2, IDH1, SDHD, ACLY, MPC1, MT-CO2, UQCRC2, ATP5MC3, TRAP1, PC, COX8A, NDUFAF2, ACO2, ATP5F1C, COX7A2L, UQCRFS1, ECSIT, ME1, MT-CYB, NDUFB8, NDUFV1, NDUFB11, HAGH, UCP1, ATP5ME, COX5B, GSTZ1, NDUFA2, FH, NDUFS1, MDH1, NDUFS3, PDP1, COX18, CYCS, NDUFA6, CS, NDUFB4

Column: Table_1.xlsx-Sheet1-Unnamed_100
Caption: Click here for additional data file
Genes (28): TKT, G6PD, RBKS, PRPS2, PGM2, FBP1, PFKP, DERA, H6PD, PFKL, PGD, ALDOA, RPEL1, TKTL2, PGLS, GPI, ALDOB, TKTL1, RPIA, ALDOC, TALDO1, RPE, PRPS1, PGM1, PRPS1L1, FBP2, PFKM, SHPK

Column: Table_1.xlsx-Sheet1-Unnamed_102
Caption: Click here for additional data file
Genes (37): MTMR6, GMPPA, ALDOB, ALDH1A1, GMPPB, GLYCTK, PFKM, TKFC, TPI1, HK3, FBP2, PFKFB3, ALDOC, PMM1, GMDS, PMM2, PFKFB1, FPGT, MPI, GFUS, HK2, MTMR1, FBP1, MTMR7, AKR1B1, AKR1B10, HK1, PFKL, PFKFB4, FCSK, ALDOA, PFKFB2, MTMR2, PHPT1, SORD, PFKP, KHK

Column: Table_1.xlsx-Sheet1-Unnamed_104
Caption: Click here for additional data file
Genes (26): MGAM, AKR1B1, G6PC1, GANC, PGM2, PFKL, HK3, HK2, G6PC2, GLA, GALK2, B4GALT1, HK1, LCT, GALK1, GCK, PGM1, GALE, GAA, GALT, B4GALT2, GLB1, LALBA, PFKM, UGP2, PFKP

Column: Table_1.xlsx-Sheet1-Unnamed_106
Caption: Click here for additional data file
Genes (58): PDK1, VDAC1, ACOT12, GLO1, SLC16A8, PKM, PC, LDHB, ACYP1, BSG, PCK2, ALDH2, SLC16A1, PDHX, MPC1, RXRA, PKLR, LDHD, ALDH9A1, AKR1B1, PDHA2, PPARD, PDHB, ACSS1, MPC2, MDH2, LDHAL6B, PDK2, GSTZ1, ACSS2, GRHPR, MDH1, SLC16A3, HAGH, PDHA1, LDHC, ACYP2, ALDH3A2, ACACA, PDPR, ALDH7A1, ACACB, PDK3, ACAT1, LDHAL6A, LDHA, ME1, ME2, ME3, PDP1, PDP2, PCK1, DLAT, PDK4, HAGHL, DLD, ALDH1B1, ACAT2

Column: Table_1.xlsx-Sheet1-Unnamed_108
Caption: Click here for additional data file
Genes (44): UAP1, GALT, GPI, GFUS, RENBP, PGM1, GCK, HK2, HEXA, MPI, NAGK, GNPDA1, CYB5R3, GALK2, PMM2, UGP2, CHIT1, CHIA, HEXB, GALK1, NANP, GFPT2, GMPPA, HK3, GNPDA2, PGM3, GFPT1, GNE, GMPPB, GALE, NPL, CMAS, AMDHD2, UXS1, GNPNAT1, PMM1, CYB5R1, FCSK, GMDS, FPGT, NANS, PGM2, HK1, UGDH

Column: Table_1.xlsx-Sheet1-Unnamed_110
Caption: Click here for additional data file
Genes (52): UGT2A3, HK1, PGM2L1, UGT1A3, AMY2B, GYS1, AMY1A, UGDH, UGT1A9, GANC, PYGB, UGT2B4, UGT1A6, GYS2, UGT1A10, UGT1A7, ENPP3, GCK, GAA, AGL, UGT1A4, UGT2B17, UGT2B28, ENPP1, MGAM, PYGM, PGM2, UGT2B15, UGT1A5, G6PC2, GPI, GBA3, GUSB, AMY1C, PYGL, UGP2, AMY2A, HK2, UGT2B11, AMY1B, G6PC1, TREH, UGT2A1, HK3, UGT2B7, PGM1, UGT1A8, UXS1, UGT1A1, GBE1, UGT2B10, SI

Column: Table_1.xlsx-Sheet1-Unnamed_112
Caption: Click here for additional data file
Genes (32): ABAT, ECHS1, ALDH2, MMUT, MCEE, EHHADH, MLYCD, LDHAL6B, ACADM, ALDH9A1, ALDH3A2, SUCLA2, ALDH6A1, PCCA, ACSS2, ACSS1, SUCLG1, PCCB, ALDH7A1, ACACB, LDHB, LDHA, ACSS3, LDHAL6A, HIBCH, ACAT1, LDHC, ACACA, ACAT2, SUCLG2, ALDH1B1, HADHA

Column: Table_1.xlsx-Sheet1-Unnamed_114
Caption: Click here for additional data file
Genes (71): PLCB3, PLCD3, TPI1, PIP4K2C, ITPKB, PLCB4, CALM1, ITPKC, INPP4A, IMPA1, PLCG1, MTMR9, PPIP5K2, PLCE1, PIK3C2B, OCRL, PIP5K1C, PLD4, PLCZ1, NUDT4, PIK3CG, ITPK1, PIK3C3, INPP5B, PLCG2, INPP5D, PIK3C2A, IP6K1, PLCD4, ITPKA, PLCD1, IP6K2, IPPK, SYNJ2, CDIPT, PIK3CD, PLCH1, PI4KA, IMPA2, INPP5J, PIKFYVE, PIP4K2B, PIP4K2A, PIK3C2G, INPPL1, INPP5A, MINPP1, INPP5E, PI4KB, PIP5K1B, PIK3CA, SYNJ1, NUDT10, IP6K3, ISYNA1, INPP5K, PLCB2, PTEN, MTMR7, NUDT3, NUDT11, PIP5K1A, MIOX, PLCB1, ALDH6A1, PPIP5K1, INPP1, INPP4B, PIK3CB, PLCH2, IPMK

Column: Table_1.xlsx-Sheet1-Unnamed_116
Caption: Click here for additional data file
Genes (25): UGT1A3, UGT2A1, ALDH3A2, UGT2B17, UGT1A8, MIOX, UGT1A1, UGT1A5, UGDH, UGT2A3, UGT2B10, UGT2B15, UGT2B11, ALDH9A1, UGT1A9, UGT1A6, UGT2B4, ALDH2, UGT1A10, UGT2B28, UGT2B7, ALDH1B1, UGT1A7, UGT1A4, ALDH7A1

Column: Table_1.xlsx-Sheet1-Unnamed_118
Caption: Click here for additional data file
Genes (34): ACADS, L2HGDH, GAD1, ACSM2A, AKR1B10, OXCT1, EHHADH, ALDH3A2, PDHA1, ALDH2, ALDH9A1, ACSM4, GAD2, BDH1, ACSM3, AACS, ALDH7A1, ACAT2, ACSM1, ALDH1B1, ALDH5A1, ACAT1, HMGCL, ABAT, HADH, HADHA, ACSM5, HMGCS2, PDHB, PDHA2, OXCT2, ECHS1, HMGCS1, BDH2

Column: Table_1.xlsx-Sheet1-Unnamed_120
Caption: Click here for additional data file
Genes (16): DPYD, UPB1, PANK1, PPCS, VNN1, ENPP1, PANK3, BCAT1, PANK2, DPYS, PANK4, PPCDC, COASY, VNN2, ENPP3, BCAT2

Column: Table_1.xlsx-Sheet1-Unnamed_122
Caption: Click here for additional data file
Genes (28): DCXR, CRYL1, XYLB, UGT1A4, DHDH, UGT2B15, UGT1A5, UGT1A9, UGT1A1, UGT1A3, RPEL1, UGT2B11, UGT1A6, UGT1A7, UGDH, UGT2A1, AKR1B1, UGT2B7, UGT2B4, GUSB, UGP2, UGT1A8, UGT2B10, UGT2B28, UGT2A3, UGT2B17, UGT1A10, RPE

Column: Table_1.xlsx-Sheet1-Unnamed_124
Caption: Click here for additional data file
Genes (16): MTHFD1, ACO2, GRHPR, HAO2, MTHFD2L, GLYCTK, MTHFD1L, HYI, CS, HAO1, AFMID, MDH1, ACO1, PGP, MTHFD2, MDH2
